Gene lists read by software from the paper's tables and supplementary files (Rummagene). Names were converted to human gene symbols, whatever the organism studied; row order is not kept.

Genes (45): ABTB1, ACTL6B, ACTL8, BDNF, BIRC5, DCD, DENND3, EMD, FDFT1, FKBP8, FLOT2, FMOD, FZD10, GIPC1, GJB6, GLI3, HDAC5, HOMER3, IL1RAPL1, KIF27, LPIN1, LZTR1, MIGA2, MKX, MT1X, MYO18B, NCBP2, NEUROG3, NOL4, OBSCN, OCEL1, PDCL2, PDIA6, PTK2, RXRA, RYR2, SACK1A, SLC66A3, TCIRG1, TEX13B, TMEM40, TMIGD2, TSPAN32, UNKL, ZFP41
Column: 12916_2017_870_MOESM5_ESM.xlsx-Sheet1-Unnamed_1
Caption: file 2: Table S1 and Fig. 1a. Upon normalization and bioinformatics analysis (see Methods), 4**5**  Top 45 genes (49 DMRs) for verification along with their MethylCap-seq data and corresponding expression data. (XLSX 40 kb)

Genes (45): ABTB1, ACTL6B, ACTL8, BDNF, BIRC5, DCD, DENND3, EMD, FDFT1, FKBP8, FLOT2, FMOD, FZD10, GIPC1, GJB6, GLI3, HDAC5, HOMER3, IL1RAPL1, KIF27, LPIN1, LZTR1, MIGA2, MKX, MSLN, MT1X, MYO18B, NCBP2, NEUROG3, NOL4, OBSCN, OCEL1, PDCL2, PDIA6, PTK2, RXRA, RYR2, SACK1A, SLC66A3, TCIRG1, TMEM40, TMIGD2, TSPAN32, UNKL, ZFP41
Column: 12916_2017_870_MOESM5_ESM.xlsx-Sheet1-Unnamed_31

Genes (9): FZD10, GLI3, HOMER3, MKX, MYO18B, NEUROG3, SACK1A, TMEM40, TMIGD2
Column: 12916_2017_Article_870.nxml--Gene_symbol
Caption: quantitative and analyzes individual CpG sites. Pyrosequencing resulted in nine significantly differentially methylated genes: FZD**1**  Top genes that were verified using bisulfite pyrosequencing(Set 3)FZD10FAM83AMYO18BMKXGLI3TMIGD2TMEM40NEUROG3HOMER3

Paper: PMC5481993
